Paper: PMC9775105
Source: Rummagene, which extracts columns of genes from supplementary tables. Genes are given as human symbols even where the study used another organism, and not in the table's order.

Column: biology-11-01818.pdf-0-TLR5
Genes (6): AKT3 CCL8 IKBKE MAP3K8 NFKB2 NFKBIA

Column: biology-11-01818.pdf-1-Unnamed_10
Genes (10): AKT3 CCL8 CD40 CXCL11 IL12B IRF8 MAP2K1 MAP3K8 NFKB2 TLR5

Column: biology-11-01818.pdf-11-Genes
Genes (5): DDX4 DND1 NANOG NANOS3 SOX2
